Paper: PMC11774665
Source: Rummagene, which extracts columns of genes from supplementary tables. Genes are given as human symbols even where the study used another organism, and not in the table's order.

Column: NIHMS2044401-supplement-Table_-_SI.xlsx-Table-S11-Unnamed_1
Genes (51): CCSER1, BTNL2, NRG3, PTPRN2, CDH12, CNTN5, POC5, SH3RF3, MAPT, SLC49A3, PSMG4, DRC9, DPP10, LOC400499, MYL5, GLRB, NRXN3, ANKDD1B, TMEM132B, TMEM232, RADIL, SMARCA2, PIK3CD, DRC8, PRDM16, SNTG2, EYS, ACVR1, UNC5D, TTC39C, MACROD2, SGCG, ORC5, MYRIP, BCAS3, LGALS8, DOCK4, PRKCH, EXOC6B, HLA-DPA1, RELN, SMOC2, SHISA6, CSMD1, OR51B5, HLA-DQB1, DPH6, DLG2, CHODL, WNT10A, MCC
